Paper: PMC8179774
Gene lists read by software from the paper's tables and supplementary files (Rummagene). Names were converted to human gene symbols, whatever the organism studied; row order is not kept.

Column: BMRI2021-9939065.nxml--Mutant_gene
Caption: and MET 0.00% (0/244). And 34.83% (85/244) of the patients had no detectable mutation (**Table 1**)  Driver gene mutationsEGFRKRASALKHER-2ROS1RETNRASBRAFPIK3CAMETNot detect
Genes (10): KRAS, ROS1, NRAS, ERBB2, MET, RET, BRAF, PIK3CA, EGFR, ALK
